Paper: PMC4895587
Gene lists read by software from the paper's tables and supplementary files (Rummagene). Names were converted to human gene symbols, whatever the organism studied; row order is not kept.

Column: JVIM-28-1424.nxml--Gene
Caption: the genes of interest7 and 4 liver‐specific reference genes8: hydroxymethyl‐bilane synthase (HMBS), ribosomal protein L**1**  Table showing details of reference gene and gene of interest primer pairs for qPCRHMBSRPL13ARPL32RPS18VEGFVEGFR2
Genes (6): HMBS, KDR, RPL13A, RPL32, RPS18, VEGFA
